Paper: PMC8086329
Gene lists read by software from the paper's tables and supplementary files (Rummagene). Names were converted to human gene symbols, whatever the organism studied; row order is not kept.

Column: 12885_2021_Article_8234.nxml--Unnamed_0
Caption: contribute to DNA repair and regulate the response of the organism to DNA damage [3**2**]  Correlation of UBE2W expression and various genes in GEPIA databaseRDNMT1DNMT2DNMT3ADNMT3BEPCAMMLH1MSH2MSH6PMS2BRCA1BRCA2
Genes (11): DNMT3A, BRCA2, TRDMT1, EPCAM, PMS2, MSH2, MSH6, DNMT1, DNMT3B, MLH1, BRCA1
